Source: Rummagene, which extracts columns of genes from supplementary tables. Genes are given as human symbols even where the study used another organism, and not in the table's order.

Genes (5): GPBAR1, NR1H4, NR1I2, S1PR2, VDR
Column: biomolecules-11-00292.nxml--Nuclear_Receptors
Caption: by activating specific receptors, such as FXR and TGR5, and their downstream signaling cascades (**Table 1**)  Reported bile acid (BA) receptors expression in various tissuesFXRPXRVDRGRCARMembrane ReceptorTGR5S1PR2α5β1

Paper: PMC7920062
